Source: Rummagene, which extracts columns of genes from supplementary tables. Genes are given as human symbols even where the study used another organism, and not in the table's order.

Genes (13): HLA-DRA PRAME HBZ HBG2 CD74 ALDH1A2 GAGE1 HLA-B HBG1 NMU MPO HBE1 RNASE2
Column: main.nxml-Table_2-Gene_symbol

Paper: PMC12446772
